Paper: PMC8966985
Source: Rummagene, which extracts columns of genes from supplementary tables. Genes are given as human symbols even where the study used another organism, and not in the table's order.

Column: KONI_A_2052410_SM2760.docx-0-Gene
Caption: Supplemental Material  Click here for additional data file
Genes (86): APC, APC2, APLNR, AXIN1, AXIN2, B2M, BBS1, BRAF, CALR, CANX, CD274, CD58, CD74, CDKN2A, CENPF, CIITA, COL11A2, COL17A1, CREB1, CRKL, CTNNB1, CTSB, EDNRB, EGFR, EPCAM, GJB1, GJC2, HSP90AA1, HSPA1A, HSPA5, IFNG, JAK1, JAK2, KRAS, LGMN, MAD2L1, MBP, MDM2, MIA, MITF, MLANA, MLH1, MPZ, MSH2, MSH6, MUTYH, MYC, NES, NIPBL, OTC, PDIA3, PIK3CA, PLD3, PMP22, PMS2, POLD1, POLE, PSMB1, PSMB10, PSMB2, PSMB5, PSMB8, PSMB9, PSME3, PTCD2, PTEN, RAD1, RET, RFX5, RIPK1, RNPS1, RPL10A, RPL23, SEMA6B, SOX10, SRP54, STAT1, STK11, TAF3, TAP1, TAP2, TAPBP, TNF, TP53, TPP2, TWF1

Column: KONI_A_2052410_SM2760.docx-2-Gene
Caption: Supplemental Material  Click here for additional data file
Genes (11): AXIN1, CD74, CIITA, COL11A2, COL17A1, EGFR, JAK1, JAK2, LGMN, PMS2, TAP2

Column: KONI_A_2052410_SM2760.docx-3-Gene
Caption: Supplemental Material  Click here for additional data file
Genes (13): APC, APC2, AXIN1, CIITA, EGFR, PMS2, POLD1, POLE, RET, TAF3, TAP2, TERT, TP53

Column: KONI_A_2052410_SM2760.docx-4-Gene
Caption: Supplemental Material  Click here for additional data file
Genes (14): APLNR, COL11A2, CRKL, EDNRB, EPCAM, NES, NIPBL, PDIA3, PLD3, POLE, PSMB9, STAT1, STK11, TP53
